Paper: PMC7083851
Gene lists read by software from the paper's tables and supplementary files (Rummagene). Names were converted to human gene symbols, whatever the organism studied; row order is not kept.

Column: 42003_2020_868_MOESM3_ESM.xlsx-Kinobeads-gene_name
Caption: multiple proteomics techniques across a range of cell types. Chemoproteomics profiling of 6 with kinobeads**2**  Supplementary Data 2
Genes (355): CDK14, CDK16, STK16, YES1, ILK, PIKFYVE, PDK1, AURKB, EPHA5, MAP2K4, EPHA4, EPHA8, PBK, CSNK2A1, CDK18, CAMK2D, STK38, DSTYK, CAMK1, PDK3, ATR, NEK9, CAMK4, EPHA10, NEK7, BRD2, MAPK14, EPHA7, LYN, CLK2, PDGFRB, LIMK1, CILK1, ATM, ACVR2A, STRADB, PRKCE, EIF2AK1, HIPK1, ACVRL1, PKN1, MAP3K10, CLK1, KSR1, CSNK1E, CSNK1G3, SNRK, STK32C, CSK, MAP2K3, STRADA, HASPIN, NUAK1, NRK, MAP3K6, DYRK2, MAP2K1, EIF2AK3, FRK, STK39, MAP4K5, LTK, DDR1, RIPK4, NEK6, TGFBR2, STK25, EPHB1, PAK2, PRKDC, MAP3K1, TESK1, NEK2, STK33, DYRK1B, AURKC, CSNK1G1, CDK2, MKNK2, KDR, PRKD2, CASK, BMPR1A, PIP4K2C, MAST1, TXK, FLT1, FGFR1, ULK2, ERBB4, MAP3K5, LRRK2, COQ8B, STK17A, ARAF, MAPK11, IRAK4, ACVR2B, MARK1, FER, EIF2AK4, PIK3R4, RPS6KA4, DYRK1A, MAP2K5, CHUK, PRKG2, MAP3K9, CDK7, MAPKAPK3, PDPK1, MYLK, CDC7, LCK, PTK2, FGFR4, CAMK1D, CSNK1A1, ERN1, RPS6KB1, LATS2, NEK1, STK3, PI4K2A, MAP3K11, ACVR1B, EPHA3, DDR2, PRKACB, OXSR1, RPS6KA6, MYLK3, RPS6KA3, MINK1, MAPK9, MAPK1, STK38L, TAOK3, AKT1, ULK3, RAF1, FYN, PLK4, BUB1, ACVR1C, IRAK1, PAK4, FGFR3, PRKCD, CDC42BPG, BRSK2, PIM2, TEK, BUB1B, DMPK, MAP4K4, MAP2K6, RET, MAP3K15, CDC42BPA, MAP3K13, RPS6KA2, BRSK1, TNK1, MAPK3, JAK3, MELK, GAK, PRKCB, PIM1, CDK12, MAP2K2, PRKAA2, TRIO, EPHB3, DAPK1, AXL, MAST2, MAP3K12, PRKD1, TYK2, WEE1, EPHB4, CDC42BPB, PHKG2, MAPK15, GSK3B, FGR, CDK6, PRKCZ, STK24, MERTK, INSR, PRKD3, BMP2K, PRKCQ, DAPK3, EPHB6, AAK1, ROCK2, SYK, PDIK1L, PRKCA, CDK5, HIPK2, MAP3K7, PRKAA1, HSPB8, TIE1, PI4KA, LATS1, CDK13, PRKACA, MAP3K20, PTK2B, MAPK6, ERBB2, CAMK2G, KIT, AURKA, HIPK3, MARK2, MAP4K2, PRKCI, PIK3C2B, MAP4K1, PAK6, PLK1, SLK, AKT2, TESK2, STK4, EPHB2, IKBKB, CLK3, BRAF, STK10, CDKL5, CDK9, PTK7, LIMK2, MAPKAPK2, PRP4K, MST1R, MAPK10, HCK, EPHA1, CAMK2A, TEC, STK11, TTK, BMPR2, CAMK2B, CDK17, TP53RK, MAPK4, PIP4K2A, PTK6, FLT4, MARK4, UHMK1, TAOK2, TLK2, TRRAP, RPS6KA5, CHEK1, CDK11B, MAPK8, RIOK1, CDK4, PIM3, RIOK2, MASTL, MAP4K3, NEK5, DAPK2, RNASEL, CDK8, ADCK1, VRK2, IRAK3, NEK3, FES, SRPK1, JAK2, PRKX, BCR, PKMYT1, PIK3C3, SIK2, STK36, EGFR, MET, ABL1, SRC, TYRO3, CSF1R, RIPK1, CAMKK1, TLK1, RIPK3, BCKDK, PRKG1, TNIK, RIPK2, BRD4, CIT, RPS6KA1, MKNK1, CHEK2, ABL2, ADCK5, TBK1, NTRK1, ACVR1, CSNK1D, BMX, MAPKAPK5, MAP3K3, EIF2AK2, CDKL2, MAP3K4, JAK1, MARK3, IKBKE, ULK1, IGF1R, PDGFRA, GSK3A, PKN2, STK17B, TAOK1, COQ8A, MAST3, NLK, STK35, WNK1, CDK10, EPHA2, RIOK3, EPHA6, BTK, SIK1, PKN3, TNK2, SGK3, BMPR1B, CAMKK2, FGFR2, MAPK7, CSNK2A2, ROCK1, MAP3K2, TGFBR1, PIP4K2B
